Paper: PMC12876588
Source: Rummagene, which extracts columns of genes from supplementary tables. Genes are given as human symbols even where the study used another organism, and not in the table's order.

Column: mmc2.xls-Number_assigned_spectra-Unnamed_5; mmc2.xls-Percent_coverage-Unnamed_5; mmc2.xls-Percentage_total_spectra-Unnamed_5
Genes (34): AHSG, C1S, C3, CCT5, CFH, COL1A1, COL1A2, COL3A1, COL4A2, COL5A1, COL5A2, COL6A1, COL6A3, CORO1C, CSF1, DCN, EDIL3, EFEMP1, G6PD, GANAB, GPI, HSPA8, HSPG2, MMP1, MMP2, PLOD1, PLOD2, PLXDC2, PRKCSH, PYGB, SGSH, SND1, VCAN, WDR1
